Paper: PMC3637662
Source: Rummagene, which extracts columns of genes from supplementary tables. Genes are given as human symbols even where the study used another organism, and not in the table's order.

Column: v1.xml-Table_1-Target
Genes (6): MUC1, MUC16, MUC20, MUC4, MUC5AC, MUC5B
